Paper: PMC12537492
Gene lists read by software from the paper's tables and supplementary files (Rummagene). Names were converted to human gene symbols, whatever the organism studied; row order is not kept.

Column: 41388_2025_3561_MOESM1_ESM.pdf-1-RAD50
Genes (6): EXO1, RPA1, RBBP8, BRCA1, BRCA2, RPA2

Column: 41388_2025_3561_MOESM2_ESM.xlsx-GSE45553-Table_S6_List_of_differentially_expressed_genes_with_log₂FC_1_and_adjusted_p-value_0_05
Genes (1244): PIGN, ZNF717, POLR3K, SLC39A6, SLF1, SYCP2L, HMGN5, TMEM45A, IFITM1, RPGR, NAA16, CACNB2, H4C14, DNAJC27, ARL5A, NCR3LG1, LYPLAL1, MOXD1, KPNA5, ZNF75D, HOXA11, SPC25, PARPBP, NR4A3, GPD2, KAT2A, HOXB6, PRTG, GSTA4, LARGE1, EPHA4, TTC8, RPS4X, SFT2D1, NR4A2, ST3GAL5, ALDH1A2, MBTPS2, MCUB, TRIM2, GPRASP3, CPSF6, BRCA2, LYAR, MRI1, POT1, TBCK, BCS1L, MTUS1, PI15, TCEANC2, TERF2IP, GPR63, LRRC34, ZRANB3, LIN9, JAKMIP2, PARM1, RAB39A, SRPK1, FBXO48, ZFX, SERPINI1, POU4F1, SRBD1, ZNF124, RPRD1A, ANO5, TIPIN, DCP2, PRKAR2B, SRRD, CADPS2, PRR14L, PIBF1, CUL4B, GRAMD1C, TSPAN13, NDUFA1, HTATSF1, H4C15, GOLPH3L, TCEAL1, LTV1, COG6, XK, SLC16A4, PCDH7, KRTAP21-2, GPAT3, TSC22D3, H2AC21, SNRNP40, MPHOSPH9, NIF3L1, AASS, FIGNL1, ZDBF2, RBM11, PWWP3B, CCDC138, GABPA, RASEF, CHRNA5, LANCL1, NCAM1, RAVER2, CACHD1, FLT1, NFIA, PDIK1L, LRRC40, ACP1, GOLIM4, PECR, TMEM117, ZNF66, RBBP8, ZNF234, LYRM1, RNF128, ZNF493, FBXO30, MAL2, UBB, ENOSF1, ZNF749, PRKX, STX17, ATE1, NSMCE4A, ZNF589, NAA10, HOXD10, EGLN3, MGA, SLC44A5, EYA1, GYG2, RFWD3, KLHL8, UBN2, AMOT, PTPN13, CHAC2, TRMT1L, NEIL3, SLC19A2, ZNF273, CENPE, CDC25C, XRCC2, GPATCH4, THAP5, KLHL9, NXT2, FAM169A, RFC3, LRIG3, HERC3, SLAIN1, RAD51AP1, CLCC1, ENPP1, ETFRF1, ACSL1, NENF, SELENOP, RRM2B, QSER1, RBM45, ZNF280C, MCTS1, CDC25A, ZNF195, ZNF512, HMGB3, PIGF, MAGT1, SEC11C, PDE3B, DNM3, PAX6, PSMD7, PHACTR2, ZUP1, METTL18, CAMKMT, CDS1, ZNF146, GTF3C3, TMEM98, AK2, FANCM, FGFR2, KLHL11, BCLAF1, SGPP2, RHOU, RRP1B, PTGR2, INTS14, SLC25A15, MRPS35, HADH, MTFR2, ZBBX, PIGX, POLR3C, TRPC1, HMG20A, UTP25, SPON1, IGF2BP3, SYK, ATIC, PCSK5, CSRNP3, TAS2R20, MTM1, STXBP5L, CADM1, CLVS2, GLCCI1, TTC39A, TCEANC, PIGA, USP18, LRCH2, INTS7, RESF1, SMPDL3A, ENOX1, IFT57, DIS3L, DSC3, USP45, CFDP1, NDUFA5, CENPW, ANKRD46, ZNF121, B2M, RFXAP, SLC16A10, MATCAP2, PHKA2, FOXP2, FAM229B, ZNF570, PLAG1, DHX57, CTR9, TEX15, MRPS31, EOLA1, COLEC12, PTCH1, IQGAP2, IL17RB, OFD1, COQ3, FLVCR1, IFT74, B3GALT1, FAM227A, RNF150, PRKAA2, ALDH18A1, ATP8A1, ZBED8, CITED1, LONRF2, HDDC2, INO80D, GRHL1, KIF5C, MGAT4A, LEF1, PABIR3, GALNT13, CARD8, MMS22L, OSTN, E2F8, DNAH11, EME1, FAM174A, LRRTM4, TTC21B, PARP11, RGS5, RPF2, RERG, SLC40A1, SNX25, ZNF138, INTS13, POLA1, UPRT, NHSL1, CCNT1, MED12L, IDE, GABARAPL2, PPIH, NKRF, DYRK4, PDK1, UCHL5, DIPK1B, FAM219B, THOC2, CPT1A, PBX1, ANGEL1, ESCO1, PEX11B, ERMARD, ERCC6L, MTMR1, NAP1L3, ANKRD18B, BHLHE41, AUNIP, DZIP3, RXYLT1, BTAF1, NUP88, NOL8, CGA, ZNF615, GLDC, CCDC134, NOL10, AGTPBP1, MGME1, RAPGEF4, PUS3, IGFBP2, B3GNT5, GABPB2, MGST2, OTUD1, NUP107, FBXW7, UST, ENOX2, MINAR1, RNF138, SEMA3D, GLB1L2, MIS18A, BRCA1, ZFAND4, NRCAM, NCOA7, ACYP1, NLGN1, EPRS1, TCF4, TSPAN7, NUPR1, ZNF420, ZNF616, SESN1, SCML2, C6orf120, HDAC8, ROR1, NID1, CTPS2, KBTBD6, RLIM, ULK2, ZNF397, METTL15, ZNF57, SLC30A10, ICA1L, ZCCHC12, ZBTB33, SESN3, PLA2G7, CCDC125, PLXDC2, GAD1, RTCB, ARHGEF6, ZBED5, BBS4, PNPLA8, CCDC167, FAM151B, AGA, ERO1B, RBM28, ADGRL3, ZMYM1, THAP9, HSPA14, MCM9, FAM184A, ADAT1, C8orf34, CBY1, RGS16, LIN28B, SCML1, PEX3, SINHCAF, TLE3, PPHLN1, HOXA5, CENPN, STXBP4, WDR11, LAS1L, DEPDC4, SGO2, HAUS6, DTNA, NEK9, ABTB3, CYP39A1, NDUFAF4, TMEM80, ZNF608, BEX2, ZNF449, TXNDC16, SVEP1, RPAP3, MYO5C, CHTOP, VWA8, RFX5, ADSL, REXO5, ZNF536, BEX5, ELAPOR2, ZEB1, CTTNBP2, TMEM38B, TBL1X, NKAP, SLC1A3, AHSA1, DHFR, TC2N, EPHA6, CCDC66, RPS24, VAMP4, ZNF24, SSB, CENPH, LYSMD1, CEP112, ATP7A, ZNF724, MANSC1, RB1, MAD2L1, PAXBP1, ZBTB41, ZNF473, API5, CENPQ, ATR, NRN1, PRPSAP2, BBS10, RMND5A, KIF15, KRTAP19-5, TMEM170A, THADA, TMEM237, SLC25A14, PLS1, GRB10, POPDC1, SULT1C4, BCOR, DDIAS, SLC35F1, CLCN5, UTP14A, IRS4, AGK, KIF5A, TOMM70, NEK2, RNASET2, SERBP1, ARHGEF26, AK7, CCND2, GALM, ZNF774, SRPRB, APOC1, SLC2A12, PRICKLE1, TSPYL2, MMACHC, SIMC1, HOMER1, GET1, MCM10, CEP43, NCAPG, SAP18, ARV1, CCDC150, ZNF100, SLC7A3, SULF2, PRKCB, RPS6KA6, EIF4E3, RO60, PXYLP1, SMC4, SLC30A9, SFXN2, TUBE1, DYNC2LI1, RBBP6, ALDOC, ZNF492, BRINP3, USP44, KCNT2, SCRN3, OMA1, RARB, EDEM3, LIFR, F2RL1, RTTN, SFXN4, PLCH1, NFXL1, ITGB3BP, GPR50, ATF3, MRPL50, CIB2, CA8, ZNF569, ZNF791, FOCAD, KATNA1, CPAP, PHF8, AHI1, YOD1, TSHZ1, WDR59, MTMR6, EPHA3, FHL1, ST3GAL1, INVS, HEY2, PLS3, PRKAB2, HYCC2, L3MBTL3, EIF2D, ABCB1, ZNF345, DCXR, ACP6, POLQ, RBBP4, CEBPZ, NBEA, MARS2, FUBP1, TIMP3, GPRIN3, COX7B, POU2F1, NF2, GDPD1, BPNT2, DDR2, SLC47A1, PAIP2B, CA2, LCA5, ZNF850, PGAP1, SPIN3, MAP7, ALKAL1, HMBS, ALDH3A2, TM2D3, HOXA4, HOXA7, ALG6, KRTAP19-1, RNF8, IMMP1L, CENPV, ELMO1, MID2, HOXA2, ZNF649, SPRY1, TUBD1, HNRNPLL, RAB39B, POLE2, VPS72, TYW2, ZIC3, SLC9B2, SENP1, ACTR6, MRPL42, HSPB8, MAP7D3, PRKD3, FAM185A, OGT, MPHOSPH10, RAB11FIP2, KIAA1328, ZBTB44, JAM3, PTGR3, RPRM, SLC31A1, ATF7IP2, ZNF518B, ACADSB, NUP43, SPATA17, METTL9, TRIM52, HSBP1, ODAD2, SLC39A10, FAXC, ZNF484, KLHL13, SLITRK3, WDR12, HOXA6, SMC6, SENP8, POLR3GL, ZSCAN20, ODR4, PCDH9, KHDRBS3, NELL2, MID1, BTG2, HBS1L, ZGRF1, CXCL16, CENPF, HOOK1, VPS35L, SLC13A4, MAP3K21, PRPS1, TNIK, DTD2, TRAFD1, CPNE3, NSL1, IRF8, ATL1, PLEKHM3, SCO1, PHKA1, OTUD6B, PDE1A, VPS45, TSHZ2, ZNF175, SC5D, SENP7, IPO8, JTB, ZNF267, ARMC10, AIFM1, MBNL3, SNAPIN, GGA2, CACNB4, WDR43, DIS3, SLCO5A1, FBXO3, CPSF3, FAM199X, IMPACT, TGDS, SLC25A27, HOXD13, TMED8, LPCAT1, TRMT10C, KIAA0040, HYKK, TBP, FAR2, UBR3, ZNF107, CHRM3, PLEKHH1, CALCB, SLC35D1, SPEN, PCYT1B, HELB, GNL2, RYR2, CMBL, ZNF585A, CAMK2N1, THUMPD2, RIOX2, KRR1, LIN52, PARP1, LPAR1, PRPF40A, ZNF529, BORA, NUP62CL, ADGRB3, EOLA2, ERI2, DRAM2, MORN2, PIGK, ZNF432, CCDC117, MRPL39, KHDC4, RPE, KLHL15, C5orf22, LGALSL, GUCY1B1, TMEM47, ATXN7L3B, PCOLCE2, FANCB, PSMC2, CHEK2, DNAH6, LMBRD2, PPA2, KRTAP21-1, CCNJ, BRWD3, RPEL1, OSGEPL1, ZNF782, LAMA4, PRPS2, DPYSL5, TBC1D32, FASTKD1, TTF2, TLL1, SYT14, EIF1AX, MANEA, NUP133, ZNF14, MEF2C, FASTKD2, UFL1, MED23, MEIS1, TMEM168, HAX1, ZNF780A, SPIN4, NUSAP1, RBBP7, STAG2, PAQR5, ING3, DRG1, KCNJ8, NOL4, HS6ST2, TPD52L1, GPM6B, STAT4, TIMCC, NUP160, TARS2, LTBP1, IREB2, PNISR, BCL2L11, GLA, TLE4, BEND4, CMC2, BBS7, SF3B5, BBS5, NEFL, BMP7, OR2D2, LPCAT2, PUS7, SLC60A2, RALGAPA2, MPPED2, NAPB, SLIT2, STK26, CIBAR1, SLC5A12, TSSK3, ZNF594, CSTF3, ZNF275, SHPRH, EIF2B3, RIDA, SDE2, PRUNE2, TFPI, PREX2, ZNF738, ASCC3, VTA1, CCSER1, ST3GAL6, SESTD1, HDAC1, INTS6L, FBXO22, DCLRE1A, COPS4, ZBTB11, CFAP221, MAN1A1, SLC18B1, CPS1, CCDC15, PDCD4, RPS23, SPA17, ARL15, UPF3B, PSD3, RAB9A, PKIB, RAPGEF5, SLC46A3, SKA1, SERPINF1, USPL1, TAF9B, ATG4C, UBXN2B, HSPA4L, RMP24, MOSPD1, RBM41, TFCP2, MSX2, KIF1A, RPL24, HEY1, PABIR2, TICRR, NUDT7, TMTC3, ID2, HK2, TMEM242, ERGIC2, ZNF678, PCSK6, BMP6, EEF1B2, STEEP1, EML5, C21orf91, CEPT1, SEMA6A, ADCYAP1R1, YDJC, LRP1B, MRPL1, DCPH1, ZNF343, ATG4A, DNAJC24, SHISA3, BARD1, NDUFAF5, HAUS1, DUSP16, RINT1, CFAP298, HDHD2, MPZL3, MECOM, NAE1, TRMT11, ADAMTS19, GAL, MPHOSPH6, ANK3, SRSF12, XPO4, CABLES1, PPM1E, PPIL6, PIN4, ASNSD1, FKBP14, PACC1, STOX1, ISG20L2, RTKN2, UBR2, SLC43A1, SPAG16, RPGRIP1L, LGR5, ZNF614, GPM6A, LPGAT1, LYRM7, LIN7A, FRMD4B, C5orf34, TMCO1, KIT, IFRD1, SOX2, NEFM, PYROXD1, CILK1, NIT2, PTER, ATP11C, AUTS2, EPB41, KCTD3, PMFBP1, TBC1D23, DEPDC7, NMU, STK38L, DSCC1, PSPH, MORC4, HSD17B6, USP37, DHRS7B, ZFP1, TAF4B, WDPCP, LGI2, CNPY1, NUDT11, CLTRN, ZMPSTE24, GREB1L, ERBB4, C9orf72, KARS1, MTIF2, ISOC1, RCN2, DNAJB9, THYN1, TRUB1, WDR35, DNAJC12, MAK, SDC2, RFX7, ARID2, PDSS1, PHF6, PRMT3, SUV39H2, TBX3, TSPAN6, EBF3, PIGL, INTS12, GCFC2, RPP38, C1orf74, ZC3H15, GLUL, SMC1A, MLLT3, CHD1L, SELENBP1, NUF2, PPM1L, SH3BGRL2, ACAA2, MAP3K1, TAS2R50, APOO, MAP7D2, DIPK2A, MRPL40, SLC16A14, RDH10, IDH3A, NADK2, RIF1, GALNT1, EXO1, TET1, PDK3, KIZ, DACH1, AMER1, MAP9, TMOD2, MND1, HSPD1, ESCO2, SLC27A2, SELENOM, PDE5A, WDR3, SNRPD1, TAPT1, FANCI, ADAM23, CACNA2D3, CNOT6L, KIAA1586, MGARP, ZNF92, PTPRU, RADX, ENPP2, NUDT12, VRK1, FBXO5, PCDH18, PCNP, CCSAP, RUNDC3B, TCEAL8, ZNF215, SYAP1, STRADB, DLD, ZNF587B, SHQ1, WDCP, APOOL, CEP85L, USP46, ARG2, CCP110, RRM1, TMOD1, CDC45, BOLA1, DMC1, SKP2, NDUFV3, DNAJC2, SULF1, MASTL, ORC5, LRP2, MYSM1, RLN2, NDUFAF7, RASGRF2, ANGEL2, PLEKHO1, TMEM106C, GPAM, ARFGEF3, SAMTOR, SEPHS1, PTGFRN, SFMBT2, RBM8A, BEX4, GRK3, PMPCB, BPNT1, ATAD2B, ATPAF1, EFCAB10, DTL, MORF4L2, MRPS21, PPM1K, HOXD11, TMTC1, DGKE, ZBTB26, FAM171B, QRFPR, SIX1, DICER1, ZNF280B, CSTF2, ACVR1C, PSTPIP2, NCAPD3, ZNF597, SSR4, PRPF3, GYPC, RAB28, BCHE, ANP32E, METAP2, IKZF5, ZNF571, IQCH, FGF9, CDCA7, LTAP1, TUBGCP4, KBTBD8, ZNF704, TRAF5, VIPAS39, AMBN, ZNF711, TRIM9, HILPDA, YARS1, TMEM171, EI24, EFCAB7, YAE1, TFRC, PIKFYVE, RNF125, SLC10A5, FRAS1, ATAD5, ZFP69, NSMAF, HEBP2, MPC1, EPHA7, SMAD9, GAN, LUM, TIMM8A, FAM13A, PCDH10, HPRT1, MMGT1, CDK1, AMD1, CA5B, CYFIP2, FEM1B, GGCT, CENPP, PREPL, GPC3, ZNF691, CCDC77, LSM5, C5orf63, CNTN1, EYA4, KDM6A, CAMKV, METTL21A, POLN, NIPSNAP3A, ARNT2, CTH, TARS3, DPAGT1, PRDX4, FIRRM, FZD3, TDG, WASF1, CEP97, ADAT2, HSF2, SSBP2, GPR155, ARL5B, RWDD1, MYB, FANCD2, TXLNG, SERGEF, ALMS1, SKA3, LRRC28, MOSPD2, APLP2, SLC7A8, PDCD10, SLC8A1, BLM, PLEKHH2, PLA2G4A, THEM4, LINS1, NSUN6, TSLIG1, GKAP1, FAM234B, PSMD10, NDUFS1, MTHFD2L, ASNS, FKBP7, PAX3, SNX5, SOBP, ALG13, ABCB7, NEBL, TAF5

Column: 41388_2025_3561_MOESM2_ESM.xlsx-GSE153867-Table_S6_List_of_differentially_expressed_genes_with_log₂FC_1_and_adjusted_p-value_0_05
Genes (1968): APOBEC3H, SRD5A1, ALPP, BTBD6, BDH1, TMEM216, PIGU, GALNT18, SGK1, TRIM6, TOB1, ITPRIPL2, MARCKS, LRP5, CDS1, PTPRZ1, THSD1, TGFB1I1, LTBR, SECTM1, PRICKLE1, SACK1F, DHX8, FOXF1, CSRP1, FYB1, SNX19, MYO18A, RPS29, SLCO1B3, TBL3, NUDT7, DAB2IP, KRT17, MCC, EXOSC2, TTC12, ARFGEF2, KRT7, RAPGEF5, DDB2, ASB9, CYSRT1, C1orf210, OSGIN1, PHKB, RHBDL2, CMIP, MYCBP, CD40, PYGL, CKMT1B, ST14, NMNAT3, PXMP4, SAMD12, AP2B1, TLE4, KIAA0930, EPN2, RAET1E, BTC, GRAMD2A, CHML, SLC12A4, HTRA1, SLC2A10, EGFR, TBC1D30, SPATA33, PLTP, CGAS, B4GAT1, FANCG, SF3B3, KRT13, SLC6A11, RNF149, PAX7, KIF2C, DUS2, INPP5D, FAT2, TTLL5, MYOF, MAP2K3, RPL27, VILL, KRT16, GAST, JRK, ZNF860, SYNDIG1, NPEPL1, TBX6, ATP13A3, TPD52L2, MST1R, ZCCHC17, RPS6, NRM, ZFYVE21, CHEK1, KRT34, MEAK7, ANKRD65, FAM24B, KPTN, SLC5A10, TPRN, NFKBIZ, GINS2, PTAFR, CCNE2, BAG3, DUSP10, FTH1, FANCD2, VEGFC, RTF2, DDX18, KIAA1328, NF1, CD83, RAB25, TMTC1, ELMO3, NAT1, LAMA5, MNS1, DUSP5, FN3KRP, MYO5C, PHLPP1, CRB3, FABP5, SPATA17, VPS25, TNFRSF10A, SOX7, CLEC2B, ZNF785, MATN3, UQCC1, RPS15, BZW2, GALNT14, ERGIC1, F2RL1, KYAT1, CHAF1B, NUBPL, PTK6, RALGDS, SSRP1, ZMAT2, FKBP11, THYN1, GEMIN5, MTSS2, CXCL8, AHR, NR3C1, CCND2, ESRRA, ACOT4, PRKG2, PYCR3, ZNF506, ZSCAN16, NRIP1, ANXA4, MAP3K14, TMEM43, IRS2, MED11, ASF1B, ZNF761, C1orf216, RPS14, EREG, SRSF3, HOXD9, TBC1D22A, NBPF3, NTAQ1, ATP8B1, RFC3, ADIRF, ZNF563, GNG4, DNAH11, LGALS3BP, COA3, DCTPP1, BDKRB2, MINK1, PPP1R14C, TOP1, ANK1, MYD88, FBN2, ANKRD2, RBM4B, POMZP3, CDC42BPG, ADK, SYT15, ATOH8, CBR3, POLE4, PDP1, TELO2, TTC14, FAM131B, SPRYD4, NUP62CL, DROSHA, GCNT3, DCBLD2, CDCA5, AGFG2, HOXD10, FAM20C, POLD1, NQO1, PRPF38A, MRPS2, CLYBL, RIBC2, C2CD3, EGFLAM, RALB, RPS6KA4, SORD, SQOR, ELAVL2, POP1, SERPINB5, UPP1, CELA3A, RTKN2, TGFBR3L, SLC2A9, PLEKHG6, DSCC1, PAX8, GPR37, SPATA13, ALS2CL, ATP2C2, BLNK, FANCA, NHERF1, CTHRC1, NABP1, INF2, BCAM, PGAM1, PSMB9, TMPRSS3, WWC1, ANXA10, ARL4D, MYLIP, APLP2, CTSH, MARS2, CYP4F12, MSANTD2, PRSS22, EPAS1, RND3, GPX1, PSMB10, ZNF185, RPUSD4, SORCS2, ZNF718, WDR90, HR, MCTP2, IAH1, CCBE1, SLMAP, IRF1, EHD1, NKX1-2, NHSL3, RAB26, ZNF594, GRHL2, FEN1, B3GNT3, RHOD, SULT1A2, PSD3, LBHD1, AMTN, NEK2, CBR1, GDPD3, DHRS4L2, CFAP20DC, NXT1, IL36RN, EFNB2, ITGB2, RUNX2, B3GNT9, MIMS2, DEPDC1B, TRPT1, NR1D1, CDKN3, SEMA5A, ARHGEF19, ETV7, ZNF229, SCFD2, FIGNL1, SNRPD3, SDC1, TRIB1, MOCOS, RUBCNL, IFI16, PRPS2, MGLL, KIF18B, NBEAL2, NEIL3, RPL36AL, PRMT7, BSPRY, RANBP1, PDGFD, PLIN4, TMPRSS4, OAT, NPR3, CATSPERZ, GSS, CPNE1, CASP2, MRM1, MGA, CALB2, TAB3, SLC25A10, ZNF532, S100A2, PPL, GALNT2, BUB1, WDTC1, ARAP3, UPK2, FERMT1, DDB1, DDX43, AFAP1L2, PYGB, PLEC, PHEX, ADPRH, TMEM164, EHF, PRKX, FGFR3, MVD, ABCA12, C1orf56, MISP, MMP14, TSTD1, NDUFB7, HLA-F, KRT6A, MAPDA, NUP188, INCENP, PYCARD, ARHGEF16, CHMP1A, IRF5, DENND1C, PAPLN, ENTR1, SEL1L3, LRR1, PLXNB1, ATG14, PADI1, ARHGEF35, MEGF6, KRT15, SEMA4A, NDUFA8, DHRS1, TIGD1, YPEL3, PITPNM1, YLPM1, LSR, THRB, STEAP3, ITGA2, EEF1G, CEP152, MCM7, RMI2, HOXC12, ZNF630, TNS3, UBAC2, PROM2, ZBTB7C, HCAR2, MKI67, NAV2, MPZL2, MEST, CALML3, ARHGEF5, B9D1, GBP3, COG4, TUBGCP3, PYCR1, SIPA1L2, PSCA, OCIAD2, RAB36, ILDR1, TMEM60, TACSTD2, MC5R, ZNF488, JUNB, MBNL3, ELL2, ACTN1, AIFM2, C2orf68, SOCS3, PEDS1, H2BC9, TEX30, EGR1, TNNI2, MAL2, CDCA3, ALDH3A2, PUDP, SLC1A3, EIF4A1, EHHADH, FTO, CDH1, PHYHIP, NR1H3, DMTN, SERPINE1, ZNF544, EDNRA, MRPL46, GSTT2B, TECR, TMCO6, HENMT1, PCSK5, ESR1, SAMD10, PRDX1, NPBWR1, PLA2R1, WRNIP1, MLX, PLCD3, ST6GALNAC2, SSH3, PMPCA, NSMCE1, EHD2, SLFN5, PRKAR1B, HDHD2, PREP, GPX3, TNNT3, UCHL3, MYO1B, LHX1, HTRA3, PKP2, CCL20, GRB14, SYK, ENC1, SP110, CBLC, POLE3, ZNF585B, SERPINB4, GATD1, PTGS1, MRPL17, ARHGAP1, IL7, TFRC, NIPAL4, NFS1, COL17A1, RCBTB2, ESCO2, GINS4, QTGAL, NUSAP1, PYROXD2, IVNS1ABP, INHBB, LRP8, PPP2R2B, ITGA3, PCID2, CDKN1A, POLR1E, LRRC61, EPM2AIP1, SLC16A5, HOOK1, LIMK2, BCAR1, ZNF514, CYRIB, TRAF4, EPCAM, IKZF2, DLGAP5, RINL, SQLE, ALDH1A3, DNAJC9, NECAB3, GDA, CLCA2, TPP2, ACAD9, PRIM1, LIPE, MPV17, CCL26, RETREG1, LYPD3, SPIDR, NSMCE2, NCAPG2, RIN2, PARP12, KLRG2, LPAR1, KRT36, PPP1R13L, CEP15, SOX15, NIPAL1, ZSCAN31, RPL17, EMP2, HSBP1, GATA6, ADGRG1, GIT1, EVPLL, DAPP1, FNDC8, TPX2, SDR42E1, BLCAP, TGFBI, SRSF5, MECOM, SMAD3, SACK1H, PTGES, C2orf15, RB1, CYB5A, CTAGE4, NPM2, CRISPLD2, PRRG2, CSTA, RPS24, TGIF2, SHOC1, PPARG, SAA1, HCAR3, ANKRD10, SPATS2L, UNC13D, CFDP1, SURF6, SLC52A1, TRUB2, CRACDL, FRMD6, B4GALT5, PPP1R3G, BNC1, IRX2, RCSD1, LRRC8E, SFN, QNG1, DHX38, ARAP1, SRSF4, ARHGAP40, CPA4, SRSF7, THOP1, PCCA, MCM4, MICALL1, SH3BP1, MOK, SLC29A3, PCNX2, CHN2, TIAM1, EHBP1L1, MYO1D, GINS1, DLG1, LRCH1, MX1, ELFN2, JARID2, QPCT, PRKD2, ITGB3BP, EXOSC3, CC2D2A, ROR1, SLC35G2, CCDC144A, H3C8, RBM11, SH3BP5L, RAB27B, PRSS8, WDR76, LHX5, CPA5, PLCB1, SLC44A5, EHD4, NELFCD, CAVIN3, MUC20, SERINC2, HARS1, FHOD3, ERO1A, RRAGA, STK17A, CRABP2, MYO5B, HOOK2, RPE65, KIAA1671, PCDHGA10, PHLDB2, KCNH4, SLCO4A1, BMP4, ZNF440, IFIH1, MROH6, KLK8, FBXO32, ZNF33B, TNFRSF21, LOXL4, TPGS2, IKBKG, MAP3K5, IFI44, CEP41, KIAA0040, SUSD4, C1orf116, BTBD16, SOX2, PLEKHA4, LYL1, TMTC4, MIPEP, GJB4, STRA6, PAAF1, AP1G2, CYB5R4, HIF1A, S100A14, EFTUD2, LAMB3, CCNJL, ITGB6, DTL, CXCL3, LMNA, HTATIP2, POM121, SLC37A2, PRPF6, MCM3, KNTC1, COMTD1, ARHGEF1, ANAPC15, FASN, LRIG3, TMEM154, TACC3, SERPINB7, GPCPD1, WASHC5, GGT5, MCAM, SPC25, DHFR, SNN, LMNB1, CRYBG3, SLC16A7, UNG, CASP4, F2R, MICALL2, GSTO2, ZNF223, TRPM2, KIF24, TM4SF19, PRR15, CREG2, PTK2B, TNFAIP3, CCNB1, OPN3, ENDOV, ITCH, CCDC9B, CENPW, DDX31, RNASE10, ASPH, RIPPLY3, SACK1D, SYT17, NSUN7, MAPK13, GGACT, OSBPL10, SELENBP1, ZFC3H1, RRM1, ARGLU1, LIMA1, SLC16A3, CPAP, GAPDH, TJP2, TXN, SPOCD1, SCEL, SYCE1L, NRARP, INPP4B, SYCP2, HMSD, FREM2, UPF3A, TFAP2C, P4HTM, GLE1, SUSD2, MACC1, IL7R, SHB, CYB5R2, DENND3, TTC1, RBBP8NL, SULT1A1, PMFBP1, TST, AKR1C2, EFS, RPL23A, MAOA, CLDN4, ABHD17A, NCAPH2, LNX1, TRIM16, DDTL, ZDHHC12, TBC1D8B, TCTN2, DNAJB1, ICAM1, RBM26, RCCD1, CEL, EXOC8, RAD54L, KCNAB2, SERPINB3, SERPINB8, C5orf63, DUS3L, CHADL, FGFBP1, COX8A, JUP, SPESP1, EEF1AKMT1, CPVL, MUC4, ANXA8L1, FADD, EI24, CD82, ASCC2, ADSS2, TKT, C1orf21, MANEAL, ETS2, TFDP1, SLC15A2, JMJD8, HMG20B, SCN8A, RADX, CELA3B, ELAC2, CEP250, SETD6, HADH, GAS6, ZNF736, DUSP23, CDH3, ARL4C, COPZ2, MGAT4B, CDT1, NCAPD3, F3, INO80C, LRG1, MRPL16, IQCK, SESN1, HILPDA, DERL1, FZD6, CFHR3, MAP7, PTTG1, DKK1, SRSF6, HYAL1, NLRP1, CNN2, ENTPD3, ATAD2, SPINT2, SP5, CDH5, SRPX, AADAC, SRRT, THEM4, YBX2, GSTP1, LRRC45, NXT2, TBC1D4, PSPC1, MDK, MCM6, PSMC6, APEX2, CLPB, ARSJ, CLMB, COA4, CAV1, IER3, TBC1D2B, HSP90AA1, ADGRL2, EVA1A, HK1, NLE1, ARID5B, ABCB5, PSMB8, NEK6, GPALPP1, MARVELD3, C1R, CAMK2D, COQ8A, FUT8, FOXRED1, RIN1, DHRS12, BCAR3, CCDC61, TRADD, HOXD11, HNRNPUL1, DHRS7B, RUFY1, REN, TCOF1, CLMN, DIS3, NINJ1, ZNF502, ZNF844, TSPAN7, IMP3, MAB21L3, DMAC1, FBXO6, SFXN4, SACK1B, IL4R, GJB3, DENND11, ABLIM3, ZBTB18, FAM25A, TMEM143, FSCN1, PFKL, SKP2, C9orf78, MKRN2OS, CACNG4, ORC1, KRT4, ATF6B, PNPLA4, ADAMTS1, GNA15, MYC, KLF5, TSPAN1, HELZ2, SLC47A2, CCDC120, FOCAD, KLF7, FOXQ1, TRIM22, ZNF341, SRGAP3, CFAP44, KCNQ5, C1GALT1C1, CD44, CENPK, TK1, MFAP2, CDCA7L, RUNX1, UGT8, THOC3, C1QTNF6, S100A6, RFC2, LAMA3, MARK1, ST3GAL1, TINAGL1, PTGS2, CDCA7, ANTXR1, VCPKMT, E2F1, DMAC2L, ZNF22, TRIM5, SACK1E, HS3ST1, GALNT12, SAC3D1, ACCS, GRAMD2B, CCDC146, CAPG, ARHGAP23, MDFI, MB, ABHD16B, WDR77, PODXL, SPINT1, INAVA, TMCO4, FOSL1, HAS3, OLFML2A, MMRN2, COL27A1, PIGW, TMEM52B, MFSD6, FUT3, IL13RA2, PSD4, POLA1, ZC3H18, SCAND1, PLCB3, RRM2, ACER3, TMEM238, IRF6, GPX2, GPR176, NEURL1B, MLH1, AGA, TRA2B, NAB1, MCAT, CA2, ZDHHC7, PLXNB3, DPP3, RBPMS, ANKRD13B, GCNT1, ARHGAP32, FBXO25, MIS18BP1, SLCO3A1, KCNK1, MAMDC2, RPL7A, RECQL4, MYH14, CAB39, DIAPH1, NETO2, KRT14, DEPP1, DNMT1, DNAH2, SLC27A3, IL22RA1, SACK1G, RNPS1, TUBA4A, SUV39H1, VGLL1, MYO7A, CDC45, EXO5, IRF7, OOEP, ITM2B, PRKCD, SH3YL1, PTPN13, ANKEF1, ENTPD6, CTNND1, CLDN3, NPHP4, TRIM29, GALE, CYP4F11, LRATD1, KLK9, SLC7A8, HS3ST3B1, BTG2, DNAJA4, CFB, PLCH2, GNPDA1, LGALS9, ID1, C1QTNF1, EXO1, BIVM, TSLP, LGALS7B, NUDT15, PLSCR1, WNT10A, SPC24, GRK5, CCT5, CNKSR1, ESYT2, MBD2, SAV1, ACTN4, GGT6, AHCY, EPS8, VPS26B, RBP7, PCSK9, MET, AOX1, EDN1, EFEMP1, TMEM139, CSE1L, CD22, G6PD, ADRB2, CAV2, HSD17B4, KAT2A, SULF2, RBL1, NEK8, CDA, DUT, EFNB1, NCAPH, MRPL13, FOSB, KAZN, NGFR, CYBA, OGDH, KDF1, ZNF556, EVA1C, RBP4, CORO6, ARHGAP22, GPD1L, STING1, ACTR3C, RPS6KA1, SLC7A5, ZNF704, UHRF1, HSPA1B, VPS51, CLP1, ALDH16A1, HSD11B2, ADAM23, L3HYPDH, SSBP1, MSX2, IL18R1, GPRIN2, GNB1L, TUBA1C, GSDMD, RIPK4, FJX1, KLK10, EPSTI1, GALNT3, TAF4B, ALDH3B1, INTS5, YOD1, GALNT6, TSPAN15, RP2, STK10, ERVMER34-1, ZWINT, MRI1, FOS, FABP6, OVOL2, ZNF501, ZFP36, HM13, MATN2, GEMIN8, FAM181B, SMARCA2, STAT4, LGALS9B, ITGA2B, GLMP, UPK3B, COL4A2, MAP3K11, MAP3K21, ICAM4, BRD9, UIMC1, P2RX5, NDRG4, LY6D, THEM5, ARTN, LGALS3, BCL2L1, RPL35, SRC, TOR4A, SNAP47, ANXA8, ABCC2, HMMR, GDPD5, VDR, COA5, RHOV, CTDSPL, CYGB, SH2D4A, KCTD1, ADRA1D, POLA2, PLAT, IGFBP6, CES1, CNTN1, PGM2, KRT18, CARD16, ADAM12, S100A9, BCO2, DLK2, ITGB4, KRT8, HSPA2, PTGER4, DTX2, LYPLAL1, DOCK8, TCIRG1, XRCC1, THBS1, ARHGEF37, TGFA, ZNF512, MAST4, KIFC3, ACAD8, HRH1, TNFAIP2, C1orf226, ABCG1, GMNN, ACD, ADGRG5, BRMS1L, IFFO2, PLOD2, SUSD1, FST, INTS9, TRIM47, PLAC1, LGALS9C, ADGRF1, TBC1D8, ACER2, CARD10, MAT2A, MT2A, GCA, PI3, MYEOV, PTPN1, RPL13, RPGRIP1L, PDZD2, CARS2, TRPV6, TMT1A, ALDH3A1, ARPC4, CTTN, DOCK9, TRIP13, TNK1, DDR1, AFG2B, TYMS, CKAP2, ABO, SUCLA2, ARL14, TUBB4B, BBS1, TP63, MINDY4, WDR72, KRT80, POLH, ENTPD2, INTS1, XDH, TOP2A, ABTB3, GLI3, AMPD3, SPG7, ANK3, GPC1, ARMCX3, PLBD1, S100A11, FANCB, ACE2, SPTLC3, GABRE, FANK1, POM121C, POP7, DKK3, TTI1, CSTF1, AREG, MARVELD2, CAPN2, RPL12, STAT5A, RASSF6, SNAI2, RNF207, CHEK2, DNAH5, RAD18, KCNS3, FEZ1, LOX, CARD11, OSER1, RPL24, LY6K, FANCL, TPK1, TM7SF3, GINS3, DLC1, GM2A, KLK11, ANO9, CPOX, SNCG, GRB7, RDM1, ALOX12B, RXRA, SNCA, ANO1, HAUS1, HMGN2, CYB5R5, PLAAT2, DCAKD, TMEM270, ARRDC1, PDLIM4, PCNA, DRC12, PLEKHG4, UGT1A6, TSPAN31, TMEM156, SPTSSB, KIFC1, NOS1, FER, FOSL2, MAP1LC3A, FCMR, SYT8, UBE2L6, ZNF519, LAMC2, KCTD12, RAVER1, KIAA0586, LY6G5C, RLN2, TIMM21, LTBP2, SHMT1, SF3B5, CORO2A, COASY, TRIM52, C6orf132, ARSI, MON1B, CARHSP1, ZBED8, HLA-A, MICAL2, CCNF, HOGA1, ESRP1, HSF4, SH3TC1, CYB561A3, HJURP, SOX9, CHRNB4, NAA16, TBC1D2, MELK, SLC48A1, PARP1, SERPINB2, NPNT, ZNF367, LIPH, KIF20A, ANKRD33B, ARHGEF4, PTDSS1, DSC2, DYNC2I2, GJA3, TNS4, NFKBIA, LACC1, EPB41L1, UBAC1, ABHD17C, TYW2, MYO10, ACSS1, DUSP4, PKM, FHOD1, MPV17L, VAV3, UGDH, SPATA2, FBP1, GHDC, KLK5, ETS1, LYPD6, AMN, RFXAP, CA9, WDHD1, AQP3, KRT19, SPA17, ANAPC2, APOL3, IFT74, MYB, KLK6, SH2D3A, SPAG5, SHPK, STMN3, WLS, LSM3, SBNO2, RAPGEFL1, C11orf52, NLN, ECE2, LCN2, LRRC8A, KRTAP4-1, RAB1B, TREX1, CDC25A, MCM5, LIG1, SIPA1L3, SLC12A8, ADTRP, ARL10, PKP3, BCAS3, TONSL, PAK4, CABLES2, EEF1D, MOB3B, FAM110C, CXCL2, TMEM40, COG6, ZNF100, PSTPIP2, ITGBL1, OAS2, C22orf23, POLE2, DUSP7, ARHGAP24, TPRG1L, PGS1, CCDC122, SEMA4B, LENG9, POLD3, RASIP1, TBC1D31, ZNF426, RNASEH2C, IER2, SPACA9, MDGA1, IGSF9, LYLDT1, SIRPB2, ATL1, TOX2, STS, EDN2, TPT1, SYT1, NLK, HSPA8, IL18, FXYD5, NTHL1, RAD51, CDK14, ANXA2, NOP16, DNAJC5, PITPNM3, CD68, MYO9B, CES4A, ZDHHC6, AMOTL1, NINJ2, NADSYN1, SSH1, TPD52L1, ABCC3, IPO5, ACSL5, NHS, DTX4, WNT5B, ANO10, ZNF311, LUC7L3, SERPINB13, TIPIN, HOXC11, SLC52A3, HLA-DOB, BDKRB1, PLPP3, MTRF1, PDLIM1, SPINK5, FLII, S100A16, ABCG2, APOL6, PADI2, COQ4, FOXF2, RAD9A, GCLC, HES1, ARF6, NOTCH1, IL20RB, CENPS-CORT, SHANK2, TAOK3, TSKU, TMEM45B, MILR1, PLEK2, PKP1, NTF4, GPI, CASP1, PIK3C3, IL18BP, CNOT6, DYNLRB2, MMP28, MPRIP, PRDM15, FANCI, CDK2, THBD, CELF2, IER5, LFNG, ARSD, RAB20, CLTRN, SDC4, BICDL2, EPHX2, TNIP1, AFAP1L1, UNC93B1, GPRC5A, ADORA2B, RIN3, CDX2, CEP72, FOXP1, ITGA6, ESRP2, AURKB, MTSS1, SMN2, OVOL1, SYBU, MTHFD1, CLMP, EPHA1, PRIM2, TRIOBP, IPO4, SCRIB, EVPL, TUBB, SATB1, GPR87, RFC5, RASEF, MGST2, IFIT3, PEAR1, NUDT12, KHDC1, CIMAP1B, GNAI2, IL17RE, VSIR, ITPK1, TRPV4, MYO1E, CDK5RAP3, SUMO3, SNRNP70, FBLIM1, TEF, TRIM4, TREM2, SGPP2, EPGN, NECTIN3, TFAP2A, DNAJC7, GRHL3, MTHFSD, PTHLH, GJB5, FADS3, HOXA7, WNT7B, NDRG1, EDARADD, STAT3, LDLR, CD9, LTC4S, PHF19, AKR1B10, CKAP2L, DNASE1L1, DLL1, ALOX15B, TCF19, NIBAN2, FBXL8, GAL, MEN1, CCDC85B, AUTS2, CHMP4B, NAPRT, MBP, LY6E, TMEM18, MALL, RAPGEF3, KHDC1L, SLC2A1, RTEL1, PHLDA2, SACK1A, AKR1B1, EML2, DHRS4, MYO19, CUL9, ZNF182, ITPRID2, ALDOA, SMIM22, MCM2, HAP1, ZGPAT, MDFIC, UTP23, FLOT2, DUOX1, TMEM187, CDC42EP1, MPP7, NRG1, BLM, FGD3, SLPI, LPAR5, PSMD3, SAMD9, BARX2, DSG2, CPZ, TIMP4, ZNF525, SEMA3F, CNTNAP3B, TMC4, MRPL57, PLEKHA6, KITLG, RFWD3, NPY4R, COL4A6, TTC19, MAP4K5, NTRK2, RGS12, OAS3, P2RY2, FHL2, ASS1, RHOBTB2, KCP, BHLHE41, CDCP1, DENND2D, SOX13, WNT7A, STRIP2, KRT5, THEM6, MAP3K7CL, S100P, WFDC2, MT1F, PLAAT4, MTBP, ARHGDIB, FXYD3, NHLRC3, RAC2, IL1A, LEF1, ABCC4, TMEM201, LAD1, ABHD11, DDX11, SDHA, DLX3, PABIR2, PLEKHA7, PADI3, NELFB, RASGRF1, EME1, LRRIQ3, MORC4, VAV2, MNMIP1, MSLN, MMAB, ZNF559, LHPP, SRSF2, EPN3, ZC3H12A, STYK1, CDKN2A, VAV1, CD109, SGCE, TMEM203, FTL, THSD4, SFXN5, SLBP, TEX19, MMS22L, HAUS5, KIF3B, CDH13, MYBBP1A, NRP2, ATP5MC1, FAM111B, LPAR3, LETM2, TMX1, KIAA1549L, MAP3K6, TIMP3, GPR173, DNAAF19, AURKA, SLC22A3, SPATA18, EXT1, MBNL2, CAVIN1, PIDD1, CCL28, VAMP3, EPHA2, PSMG4, GLRB, PROSER2, HSPB1, TRIM59, IL1RN, EPPK1, DSN1, ATXN1, ENPP5, ACTG1, CES2, EGLN3, LPCAT2, SLC36A4, GTF3C5, PDPN, LGALS8, KIAA1217, BRCA1, NTN4, NCAPD2, GLUL, HYLS1, DGKH, BMAL2, LRAT, OR2A7, PNN, NALCN, E2F7, TMPRSS13, EFHD2, PIMREG, CDC25B, DMRTA2, PDF, CRYBG2, OSBPL7, LDLRAP1, RPS3, SPATC1L, SLC25A28, LCMT2, CDC6, MAP3K9, GDF15, CLDN7, CYP4F3, COL16A1, WWOX, FA2H, PRDM10, FAM50B, ELF3, NOA1, MLKL, TMC5, PC, PTPRM, SRPX2, ASAP2, RAB40A, CAPN1, LYPD5, DSC3, IL1B, RPL23, DQX1, TENT5B, NECTIN4, HLA-DMA, EYA2, NEURL1, COL4A1, TMEM125, CHAF1A, FASTKD3, C6orf141, AK4, TCEAL3, KCNN4, BASP1, P2RY6, PTCHD4, TRMT61B, NECTIN1, CFAP96, CCDC125, RBL2, DSG3, ANLN, BMP2, PHB1, JAG1, WNT5A, TYW1B, HORMAD1, IRX3, HS3ST3A1, TTLL11, PLXNA2, OLR1, ADAMTS16, INPP1, HSPA1A, ARPC1A, LRATD2, EPS8L2, CRACR2A, DEMA1, FBXW9, PREX1, PXN, FAM110A, AP1S1, NDFIP2, PRAG1, LHFPL6, PPP1R14B, FN1, PPIF

Column: 41388_2025_3561_MOESM2_ESM.xlsx-GSE117765-Table_S6_List_of_differentially_expressed_genes_with_log₂FC_1_and_adjusted_p-value_0_05
Genes (233): GLIPR2, INSIG1, ARID3B, RND3, SEMA7A, EPG5, NME7, TMEM229B, ZBED2, LIMA1, ADAMTSL5, KRTAP2-3, CASP3, ADAMTS1, FUOM, RAP1GAP2, TRIM58, PGPEP1, RAD51B, SH2D5, RASSF8, HAUS8, JUN, RFLNA, RUSC2, GPR153, COL12A1, PLEK2, APOBEC3B, PLCXD1, UST, TNNT1, BIRC3, DUSP10, STOM, EDN1, ALOX5AP, LMCD1, PLAT, VWA3B, PTGR1, KISS1, LRRN4, MDK, LCK, NAA15, ADAMTS10, ASAP3, LOXL2, IGF2BP3, DNAJB5, TEAD2, PPARD, EXT1, PTPN21, TMA16, SCCPDH, ADTRP, ABCC9, ADAM8, TNFAIP3, ACO1, COL9A2, DEFB103A, POLM, APOL3, NR2F2, HSPG2, FAM25C, TP53BP2, MEOX1, RWDD2B, NUDT6, TSPAN10, INPP4B, KRT34, TRAF1, EFR3B, ITGA5, SMURF2, GNGT2, SESN2, NR1H3, ABAT, MB21D2, SMTN, SDCCAG8, GFRA1, NFASC, PPIF, SAP30, DUSP1, FABP6, FN1, ARHGEF40, RRAS2, SOD2, KRT33B, EMP3, ADRB2, IFI35, NUAK1, TRIM55, RGS10, MFAP3L, GRAP, SIPA1, IER3, SELPLG, SPHK1, FAM25A, PODNL1, LBX2, UGCG, ALOXE3, LETM2, MME, SLC16A2, ABHD8, IL32, MYO10, ERVMER34-1, C11orf68, RAB3B, COL17A1, CAMK2N2, L3HYPDH, SNAPC1, PODXL, SUN3, ASB7, SNAI2, OR2W3, FBLIM1, SIGLEC15, SERPINE1, UPP1, PPID, PRR5L, SLFN5, KCNAB2, SBK2, CLGN, KRT9, PSG4, UAP1, FSTL3, CHORDC1, ANXA8L1, DEFB103B, CEP170, PIK3CD, LDLRAD2, QPRT, LITAF, HEG1, PSMB9, AOX1, CFAP58, FGF2, KRT17, TBC1D9, NOCT, RAPGEF2, CLDN9, ANXA5, FLRT2, DENND2A, IL6, ATP5IF1, FTL, LEF1, ZMIZ1, CFL2, PINK1, PEAR1, REEP6, OSTM1, HMGA2, OSR2, FHL1, IGFBP3, CDH2, FOSL1, DLC1, ITPKA, ANKRD2, FOXN3, GSDMA, EPB41L2, ATF3, KRT14, VSTM1, MARCO, TMEM40, KRTAP2-4, CRHR1, ALPK2, SLC2A6, CLIC4, PDZK1, NLRP3, MOK, AATF, GSDME, DEFB4B, TRNP1, CORO1C, CCDC80, SLC14A2, SPRR1B, IFIT3, CSF2, BCAT1, TM4SF19, KRCC1, PLA2G4C, FLNC, NUDT8, PARP12, GABRB3, ATP6V0A4, PHLDB2, MSMO1, NCF2, LOX, PALLD, COL6A1, ZP4, GATA6, PTPN14, AMH, CCN1
